Paper: PMC11989902
Gene lists read by software from the paper's tables and supplementary files (Rummagene). Names were converted to human gene symbols, whatever the organism studied; row order is not kept.

Column: ijms-26-03403.nxml-Table_4-Gene
Genes (17): ALK, BRAF, BRCA1, BRCA2, EGFR, ERBB2, KEAP1, KRAS, MET, NF1, PALB2, PIK3CA, RAD51, RET, SMARCA4, STK11, TP53
